Paper: PMC13576906
Source: Rummagene, which extracts columns of genes from supplementary tables. Genes are given as human symbols even where the study used another organism, and not in the table's order.

Column: IID3-14-e70517-s002.docx-10-Gene
Genes (6): HLA-B HLA-C HLA-DQA1 HLA-DQB1 HLA-DRB1 LTA
